Paper: PMC9321040
Gene lists read by software from the paper's tables and supplementary files (Rummagene). Names were converted to human gene symbols, whatever the organism studied; row order is not kept.

Column: insects-13-00607.nxml--Gene_Region
Caption: COI to 84.62% in ATP8, in line with previous results in the family [23] (**Table 3**)  Nucleotide composition of the complete mitochondrial sequence of the Olive Seed Weevil, Anchonocranus oleae. AT-skew = (A − T)/(A + T); CG-skew = (G − C)/(G + C)COICOIICOIIICYTBATP6ATP8ND1ND2ND3ND4ND4LND5ND6PCGs (J)PCGs (N)Total PCGs16S rRNA12S rRNATotal rRNAsTotal tRNAsAT-richMitogenome
Genes (13): MT-ND4L, MT-ND1, MT-CO1, MT-ND4, MT-CO2, MT-ATP8, MT-CO3, MT-ATP6, MT-ND5, MT-CYB, MT-ND2, MT-ND3, MT-ND6
